Paper: PMC10769328
Source: Rummagene, which extracts columns of genes from supplementary tables. Genes are given as human symbols even where the study used another organism, and not in the table's order.

Column: media-2.xlsx-Sheet1-Gene
Caption: least 2 distinct isoforms and for which the structures include the alternatively spliced region (**Table S1**)
Genes (8): ACP1, ADK, KHK, MAPK8, PGM1, PKM, PRKACA, UAP1
